Paper: PMC8987207 (part 1 of 6)
Gene lists read by software from the paper's tables and supplementary files (Rummagene). Names were converted to human gene symbols, whatever the organism studied; row order is not kept.

Column: DataSheet_1.xls-Immgen_Fig_1F-ETP_DN2_UP
Caption: Advanced qPCR mix (Wisent). Primer sequences used for specific mRNA amplification are listed in **Supplemental Table S1**  Click here for additional data file
Genes (101): ANXA2, DPP4, PLSCR1, CD3G, ATP1B1, CDC6, SVIL, ALS2, TCF19, RAB27A, CCNE1, LY6D, SLC25A24, LAT, RRM2, CPNE2, DGKE, PBK, ZBTB16, SCIN, GBP4, IL7R, IFT80, LPXN, TRAT1, ARPP21, CDH1, HMGCS2, CCNE2, ZDHHC8, TUBB3, THY1, SPAG5, CCNA2, CPA3, PDLIM1, SYTL3, DCK, NOTCH3, CCNF, SOCS2, MPP4, BDH1, RRAS2, PRKCA, NCAPG2, PLXDC2, COLQ, KIF2C, MCM10, CAMKV, SHCBP1, SEC24D, ITK, PLK1, RACGAP1, NUSAP1, ATP8A1, FGF3, CD247, CCND3, ADORA2A, NCK2, ASF1B, SYTL2, IL2RA, NEK2, GNAI3, RPS6KA2, GATA3, E2F8, SLAMF6, AP3S1, TCF7, IL17RB, SMC4, RAG2, ALDH1B1, PPT1, KIF11, MUC13, ANP32E, RASGRP1, KIF22, MNS1, HMMR, SEMA4A, CDC25B, MARCKS, FUT8, GZMA, BACE1, IL12RB2, FYB1, CENPH, BCL11B, TUBA8, PRC1, CLEC2D, PPIC, TIMP2

Column: DataSheet_1.xls-Immgen_Fig_1F-ETP_DN2_DOWN
Caption: Advanced qPCR mix (Wisent). Primer sequences used for specific mRNA amplification are listed in **Supplemental Table S1**  Click here for additional data file
Genes (153): IFI44, ATF3, BCL6, TSC22D1, TSPAN32, KLRD1, CD52, ARID5B, HOXA9, EGFL7, IL17RE, ADGRL4, PPP3CA, TLR7, FRMD4B, MEF2A, LMO2, CSF1R, IER5, GRAMD2B, NR1D2, RGL1, MAP4K5, PLXNC1, SLCO3A1, CD82, GIMAP4, IL18R1, RHOB, CD28, IL1R2, CCR9, IL1R1, CD33, SLC2A3, CD34, MEIS1, DUSP2, PVR, SMAD7, PRKCE, SAMHD1, FADS3, GIMAP6, SLC18A1, RGS2, CD74, CD86, UBL3, CCL3, PYGM, IFIT1, IER3, IL2RB, S100A4, HAVCR2, ITSN1, IL12A, GADD45B, CD81, TNFSF8, RHOQ, NR4A3, DOCK1, REL, GSTM5, OAS2, LAG3, CREM, NR4A1, EMP1, CABLES1, CD44, MYADM, MAP3K8, IER2, PLEK, PRTN3, GFRA1, ARHGEF3, CTSG, WDFY2, MYCT1, SIRPA, NR4A2, ZFP36, NFKBIZ, CCRL2, S100A6, PTGER3, SPRY2, SKIL, MEF2C, FOSL2, ITGA9, BMPR2, FOS, IFNGR2, RRAD, IL6ST, ARRB1, DUSP6, FGD4, FOSB, PDE4B, GCNT2, VPS37B, KLF6, EYA1, KCTD12, PIK3AP1, LDLRAP1, UBE2L6, PLAUR, CCND1, LGMN, NFKBIA, GEM, ACVR2A, CCL4, EGR1, GRAMD1A, IFITM3, EVL, IL18RAP, ABCA1, TNF, ANKRD6, HGF, IL10, PLD4, MPO, PLK2, GPR132, SGPL1, MAFF, BIRC3, CTSS, FCRL1, TNFSF11, ENTPD1, CXCL2, ROBO4, SULF2, EBI3, BTG2, ANXA1, TREM1, LBP, FLT3, BCL11A, CD7, RGS1

Column: DataSheet_1.xls-Immgen_Fig_1F-DN2_DN3A_UP
Caption: Advanced qPCR mix (Wisent). Primer sequences used for specific mRNA amplification are listed in **Supplemental Table S1**  Click here for additional data file
Genes (178): HDGFL3, TXNIP, REPIN1, HIVEP3, TRAF1, SLC11A2, E2F4, IFNGR1, DUSP10, LIPG, DAPK1, GBP4, HMGN3, CD28, AGPAT3, SH2D2A, ARMC7, SNAI3, ENPP5, PVR, RPS6KL1, SPATS2, ERRFI1, TSHZ2, PDK2, DHCR7, TMEM50B, DGKA, TBC1D8, HPCAL1, ACTN1, CAMK4, ITK, CTLA4, CTSB, RAG1, ARPP21, PTPRF, ARHGAP9, DTX1, ARHGEF10L, XBP1, ITPR2, NFATC2, DNTT, SEMA7A, EDEM1, CAMKV, ETS1, PPT1, PLD3, TRIM46, CACNB1, VAMP1, THY1, GFRA1, CBL, FBXL12, NPAS2, CD79B, NDRG1, CD3G, TGFBR3, PTCRA, TRAF3IP2, EHD3, KCTD2, GFI1, CD3D, BMF, AHR, GRINA, EMID1, SLAMF6, HIVEP2, TRAF4, KCNH2, C1QTNF1, BST1, SYTL3, ETS2, SYTL1, ADCY6, SLC37A1, CAPN5, ABCC5, KREMEN1, PAPSS2, PPT2, RAG2, RAB6B, RAPGEF3, LAT, GZMA, LY6D, SPATA6, ITGAE, NFKBIE, KLF3, TM6SF1, ANGPTL7, SOCS3, LIME1, SLC37A2, KIF21B, NOTCH3, CD247, DGKE, PLXDC1, LDLR, PHOSPHO1, PLD4, SCML4, SLC25A23, BTG2, SIT1, GDPD1, NR3C1, TRPT1, TNFRSF8, CDH23, SMARCA4, RRAS2, PCNX1, ITGB4, LDHB, ZAP70, CD200, ATP1B1, CTSL, SOAT1, CLCN2, DHRS3, DEGS2, SLC35D1, DNAI4, RALGPS2, CHST10, NSG2, NEBL, RTKN, BCL11B, PGAM2, ZDHHC8, IGF2R, ZFP36L1, ZDHHC14, DYRK1B, CLDN4, TCF12, HMGCS2, ANKS3, ABLIM1, TMEM131, GLCCI1, BAIAP3, RNF157, CD3E, NOTCH1, CCR9, PRRT1, LEF1, CD82, NFKB2, SH2D1A, SPIB, CDH1, NRP1, TMC6, POU6F1, ZBP1, TAMALIN, SLC12A7, PCMTD1, METTL27, HSD11B1, TXK, SLC66A3

Column: DataSheet_1.xls-Immgen_Fig_1F-DN2_DN3A_DOWN
Caption: Advanced qPCR mix (Wisent). Primer sequences used for specific mRNA amplification are listed in **Supplemental Table S1**  Click here for additional data file
Genes (253): NUSAP1, CBX5, GPX1, CCNA2, LRR1, TIPIN, RAD51AP1, RFC1, DUT, KPNA3, SLF1, SERPINF1, RRM1, HSP90AA1, VIM, SMC5, NASP, CD48, HSD17B12, DBF4, ALDH1B1, KIF23, SLC22A3, TACC3, ASPM, TYROBP, IER3, PRIM1, MCM4, NKG7, POLD3, TRIM13, ITGA2B, ITGA9, RFC2, CKAP5, TSPAN32, CDT1, SCIN, MAD2L1, CAB39L, SYCE2, NR4A1, CLEC4E, MEF2C, SLC43A3, LACTB, FANCA, RPS27L, IGFBP4, MCM3, S100A10, CALCRL, SUPT16H, PPP4R2, CDC6, NCAPG2, ANXA1, KIF18A, TPX2, MUC13, RGS2, CPA3, STMN1, EME1, PHACTR2, DEPTOR, RGS18, SOCS2, XPO1, CDCA5, PLCG2, B3GNT5, HELLS, GGTA1, FUT8, E2F8, IER2, CD52, CCNE2, BRCA1, KIF11, CHEK1, KIF2C, LMNB1, BUB1, SLBP, RASGRP2, CCNF, ADD3, DAPP1, DEK, MTCH2, TRIP13, HMMR, CENPH, NRARP, RPL14, MCM10, ECT2, GNPNAT1, RFWD3, RAD54L, USP33, RAD51, ERH, SMS, LIG1, DUSP6, TES, UCHL5, SMC6, RAB31, NEK2, AMD1, PGRMC1, TMSB10, OGFRL1, CUL2, PRR13, SWAP70, MAGOH, SNX9, IFITM2, GALNT1, POLA1, NAPSA, HHEX, WDHD1, DAP, CCNB1, CST7, RBBP8, LCP1, SPRED1, COX5A, SAMHD1, PBK, JUN, BLM, EIF2S2, TTK, MYBL2, USP1, EHD4, KIT, MCM5, ZFP36, PI4K2B, MYCN, CYCS, HSPD1, MPO, HK2, ASAH1, AZIN1, HMGB3, USP14, IFITM1, RAD50, MTX2, PLA2G4A, PRC1, RNF141, CPD, RPA1, MELK, EXO1, RRM2, ADGRG3, PSMD1, CEP55, KIF20A, FLNA, ITGAX, YAF2, CD5, SRSF3, ZWILCH, MYO5A, ALOX5AP, LITAF, ATP1B3, SMC2, RFC4, TIMELESS, PTPRE, PLK4, CD44, DUSP1, IPO7, PLSCR1, GNG12, SHCBP1, TUBB4B, DEPDC1, GLIPR1, KIF5B, PIM1, CD93, NT5C, TPM4, FIGNL1, F2R, PCNA, PLAC8, TRIM16, HINT1, KIF22, CYFIP1, AURKB, DUSP2, CKS1B, UMPS, MACF1, LYL1, NCAPH, CASP1, PTPN12, CENPK, DHFR, CENPE, ITGB7, PTP4A1, KRAS, IRF5, CDC25C, IFITM3, PLEK, KLHDC2, DTL, PIP5K1B, CREG1, OXCT1, NR4A2, CD81, IDE, WEE1, ANLN, ERCC6L, NFE2, BRCA2, BIRC5, ANTXR2, BCAP29, POLE2, CCNB2, GZMB, FABP5, PYGL, SPAG5, SMC3, CORO2A

Column: DataSheet_1.xls-Immgen_Fig_1F-DN3A_DN3B_DOWN
Caption: Advanced qPCR mix (Wisent). Primer sequences used for specific mRNA amplification are listed in **Supplemental Table S1**  Click here for additional data file
Genes (174): RNF166, TXNIP, ARHGEF12, EZH1, WDR13, IRF7, BST1, RAG2, IFITM3, PLEKHA7, SEMA4A, ZFP36L1, NUDT16, ARID5A, CDH1, LSP1, GBP2, STARD10, JUN, HSD11B1, DNAI4, PIK3CD, RAPGEF3, CD79B, DHRS3, LPP, PLD4, CCNG2, TMEM131, BACH2, ZYX, SLC12A7, SPIB, TMEM50B, SLC15A2, GMFG, TRAFD1, MYCN, ALOX5AP, LFNG, IL2RA, YPEL5, DZIP1, SYTL1, GTPBP2, TSPAN2, SYTL2, PLXDC1, HINT3, PCMTD2, SFXN3, TSC22D1, SLA2, ANKS3, CDKN1A, LXN, GRN, RAB6B, DAPK1, BTG2, TAPBP, TK2, LTB, PTCRA, TMEM71, NFKBIE, SOCS3, NDRG1, DGKA, DDIT4, ID2, SMARCA4, TM6SF1, ITGAE, GRAMD1A, TCIRG1, REPIN1, NKG7, SSTR2, WDR45, SLC66A3, CTLA4, PARP8, IFIH1, CCPG1, TIFA, MAP1LC3B, ABTB1, ACSS2, DPP4, HES1, TLR6, SLC29A3, RUNX1, NPC1, ARHGAP45, ZFP36L2, PCMTD1, TBC1D8, RGS18, SMPDL3A, EPSTI1, SCIN, IFNGR1, LRP1, KCNK5, DTX1, ABCG1, BTG1, DHCR7, IFI44, RTP4, FBXL12, RAB38, CTSD, BAIAP3, GM2A, DTX3, CLCF1, PRRT1, NOTCH3, RAG1, GBP4, CASP1, PINK1, RNASEL, ENG, XBP1, CTSE, CD82, CD3D, IFIT1, YPEL3, PLD3, GRINA, BCL2L14, FBP1, SFT2D2, KLHL24, SOCS2, PARP14, MUC13, VAMP1, BIN1, PPT1, PLXDC2, ELK3, SYTL3, CBX4, AHR, TSC22D3, LDLR, MXD4, HBP1, STAT4, ERN1, ADGRG1, CISH, TMC6, SP100, TPD52, S100A11, CCR9, NOTCH1, ARMC7, RASSF2, SELENOP, CAPN5, CD53, HMGCS2, MYLIP, RNF167, CPA3, SLC12A6

Column: DataSheet_1.xls-Immgen_Fig_1F-DN3A_DN3B_UP
Caption: Advanced qPCR mix (Wisent). Primer sequences used for specific mRNA amplification are listed in **Supplemental Table S1**  Click here for additional data file
Genes (280): SHCBP1, RAN, NCAPG2, CKAP5, ASF1B, DEPDC1, POLR2L, NCAPH, RPS25, C1QBP, FEN1, CDC25C, DBI, PLK1, LMNB1, BLM, AURKA, CCDC86, FANCA, NUCLEOLIN, RRS1, POLE2, PFKP, SLC25A5, ABCF2, CCNE2, UMPS, KPNA3, CHEK1, LRRC42, CCT6A, EHD4, CYCS, PPAT, MAD2L1, RPL14, H2AX, BUB1, STMN1, MELK, SDF2L1, PRMT7, CBX5, SNRPE, UTP18, RFC4, RBBP8, PPA1, RAD54L, CAMK4, BIRC5, DDX21, DNMT1, CENPE, UCHL3, ATP5MC3, LYAR, NUP93, RPA1, TIPIN, ERCC6L, CENPK, TUBB4B, NME2, ORC2, EIF2S1, NUDCD2, SET, NUSAP1, CENPH, PRC1, ADSL, MCM4, CSE1L, KIF23, NT5C, CKS1B, GART, RRM2, E2F1, TIMELESS, RCC1, TRIP13, HSP90AA1, LSM3, TPI1, HMGB3, RACGAP1, ETV5, HELLS, PSAT1, PLCL2, PSMC1, EME1, COX5A, IPO7, MTHFD2, RAD51, PRIM1, UQCRQ, CCNF, WDHD1, MIA2, XPO1, RPP30, CD5, UCHL5, DDX39A, CCNB1, USP33, E2F8, SMYD5, SPAG5, IFI30, USP14, RPS27L, KIF2C, EIF2S2, GMNN, POLR2F, CDC25B, CDKN2C, DBF4, CD81, NUP155, NDC1, MCM3, TTK, KRAS, RFC3, BCAT1, PCNA, TMEM109, POLD3, NUP133, TMED5, LRPPRC, NUP43, PHF5A, POLG, SRM, AARSD1, CKS2, MCM5, DHFR, SHMT2, RFWD3, CKAP2, RRM1, MBNL3, NOL11, MCM10, HINT1, CDCA3, CCNB2, COPS5, POLD2, TACC3, RANGAP1, CD28, NUDC, COX7A2, DUT, POLA1, EXO1, ORC6, PPM1G, SMC2, CEP55, LAP3, IMPDH2, NUDT5, ORC1, GOT1, MTX2, ME2, UBE2C, NME1, TMPO, UBE2S, SKP2, CAD, EXOSC8, PTGES3, OXCT1, ITGB2, FIGNL1, CDC25A, HK2, RASA2, FOXM1, AURKB, AMD1, INCENP, ARSI, PSMD14, RFC1, NAP1L1, NR4A1, ZWILCH, CCT8, KIF20A, CCNA2, COX6A1, MRPS18C, ZAP70, PBK, TCF19, NT5DC2, SMC6, MYBL2, GZMA, RPA2, KIF22, ETF1, PDSS1, MTHFD1, LIG1, CDCA5, KIF18A, PRDX4, ASNS, CDC20, CHCHD4, DTL, SDAD1, PLK4, HSPA14, ADK, SLF1, GEMIN6, CDR2, BYSL, CD2, ASPM, LRR1, RAD51AP1, MRPL18, SNRPA1, DEK, CENPF, UTP20, SLC3A2, GNL3, SLBP, NASP, SHMT1, CTPS1, HMMR, MTCH2, CDC6, POLA2, HSPD1, TIMM23, MYO5A, EXOSC2, TPX2, CDC7, KIF11, UNG, CDT1, MAGOH, BRCA1, CHCHD3, PSMD1, ERH, ROCK2, HIGD1A, TUBG1, ECT2, NEK2, USP1, ANLN, CENPA, UBLCP1, SYCE2, SMS, FABP5, SUPT16H, TK1

Column: DataSheet_1.xls-Immgen_Fig_1F-DN3B_DN3-4_DOWN
Caption: Advanced qPCR mix (Wisent). Primer sequences used for specific mRNA amplification are listed in **Supplemental Table S1**  Click here for additional data file
Genes (17): SOX4, SCIN, CORO2A, PLEKHA7, SEMA4A, IL27RA, RAB1B, PLD4, CD53, FBXL6, EIF5A, CCND2, ATP5F1D, IL2RA, NKG7, NOTCH3, IFITM2

Column: DataSheet_1.xls-Immgen_Fig_1F-DN3-4_ISP_UP
Caption: Advanced qPCR mix (Wisent). Primer sequences used for specific mRNA amplification are listed in **Supplemental Table S1**  Click here for additional data file
Genes (75): CCNB1, BARD1, ASPM, SH2D1A, TUBB2A, RORC, ACTR6, PAFAH1B1, CENPE, ARF6, COX6A1, RNF7, TTK, WDR26, GET3, VTI1B, RPL22L1, RAD51, NDUFB10, MAN1A2, BCL6, RB1CC1, CDC7, RPA3, POLA1, BUB1, RPS8, FUNDC2, COX7C, STRN, RPL23A, PHLDA1, DNAJC10, LYST, ESCO1, IFIT2, BCL2L1, KIF18A, CDKN1B, RPS4X, FIGNL1, HASPIN, RPL15, ZDHHC2, FAS, VDAC3, RPL31, CDC25C, CYCS, NIPBL, DEPDC1, RPS19, ETFA, ARSI, CCR9, RCBTB2, YME1L1, KLHL27, TCEAL9, COX5A, RPSA, IMPDH2, GANAB, RPS21, SERF2, SRSF9, SP4, RPL11, RTTN, RPL13, CDKN2C, RAG1, RPS23, STAG2, CCNG2

Column: DataSheet_1.xls-Immgen_Fig_1F-DN3-4_ISP_DOWN
Caption: Advanced qPCR mix (Wisent). Primer sequences used for specific mRNA amplification are listed in **Supplemental Table S1**  Click here for additional data file
Genes (43): NUTF2, MRPS18B, HES1, VPS28, NDUFB7, PSME1, RABIF, PCGF1, CPA3, UBE2D1, SUMO1, HSBP1, RPL19, RPS25, RBPMS, CD53, CCDC59, CCND2, IL2RA, MSRB1, IGBP1, ASS1, SNRPD1, PARP8, FAIM, DNMT3B, EMP3, FXYD5, DAD1, UXT, RPL11, LY6S, LGMN, ETV5, S100A11, MRPS26, NTAN1, MAP1LC3B, RPL28, B2M, MRPL52, IL7R, TMSB10

Column: DataSheet_1.xls-Immgen_Fig_1F-ISP_DP_UP
Caption: Advanced qPCR mix (Wisent). Primer sequences used for specific mRNA amplification are listed in **Supplemental Table S1**  Click here for additional data file
Genes (143): DHRS3, ACTN1, RB1CC1, PLD3, NR4A1, SLC12A6, NDST4, CERK, WSB2, PNRC1, CSNK1E, ITPR1, MFHAS1, CD53, ETS2, PLAUR, ARHGAP4, GSN, SP100, DGKA, UBE2D1, BMAL1, RAG2, DOP1B, CLK3, MXD4, ZDHHC20, CD247, SLC37A2, ANKRD6, FBXL12, VAMP2, BTG1, PRRT1, BCAT2, NSG2, RAG1, SELENOP, PTPRE, GABBR1, EIF4E3, TMSB4X, LDHB, NEDD9, HSD11B1, P2RX1, IGFBP4, PDLIM2, FOXJ2, ZYX, SLAMF1, CHST10, GPSM3, LTB, BTG2, KCNH2, ST6GAL1, KLC3, GIMAP1, PLEKHG2, PLEKHF1, ABTB1, YPEL5, TMSB10, BCL2L1, PSTPIP1, GIMAP6, ELK3, YPEL3, SPSB1, S100A11, F13A1, TSPAN32, GPR162, TRIM8, KLF7, DZIP1, RAB6B, RGS14, PGGHG, ABCA1, NFKBIA, GRN, SCAND1, TES, RASGRP1, KLF3, TBX6, KLF13, FURIN, TXNIP, LSP1, SEMA7A, STX6, DGKZ, SLBP, PIP5K1B, PATJ, NFE2, EPSTI1, LRIG1, IL21R, PCMTD2, ARHGAP45, TMEM71, MIDN, ITGB2, NNT, PTPN14, S100A10, EGR2, MTSS1, TBXA2R, MYLIP, GALNT4, HBP1, DENND2D, BCL6, PVR, ZNRF1, CD52, PTK2B, GTF2H4, ZDHHC14, DNAI4, TIPARP, EGR1, CKB, GRAMD2B, PRKCQ, EXTL1, CD2, ABCG1, DUSP6, ZFP36, CCM2, RNF167, ITPKB, GRAMD1A, CCR9, VAMP1, CD5, ITK

Column: DataSheet_1.xls-Immgen_Fig_1F-ISP_DP_DOWN
Caption: Advanced qPCR mix (Wisent). Primer sequences used for specific mRNA amplification are listed in **Supplemental Table S1**  Click here for additional data file
Genes (1212): ENY2, GEMIN6, POLR2F, RPL7A, UTP4, PSMA2, POLR3G, BIRC5, RPL36A, PDE7A, SMO, ATP2A2, SETDB1, TXNRD1, UTP18, RPS17, STMN1, DTYMK, SNRPE, SMU1, MCM7, BID, API5, RFC3, NANS, RPS28, ACAD9, FADS1, EI24, NCAPG2, SSB, NDC1, ERH, NCBP2, VKORC1, LDHA, RAD17, SH2D1A, GALK1, ALYREF, SSRP1, ACSL5, FBL, RAD1, CERS5, ARHGAP5, CCT6A, AFG2A, SEC61A1, PRDX4, CALU, LYAR, RPS16, ANP32A, NUP62, MRPL51, PTP4A2, E2F6, VPS29, KYAT3, SYCE2, GNG10, MRRF, RPS4X, ICE2, BAG1, COIL, ECD, POLE4, ABCE1, PTCD2, RPS3A, SMYD5, KCNK5, CDK4, UBE2N, MCOLN2, VDAC2, SLC35A4, MASP1, RHEB, LCP1, GNPTAB, NACA, BUB1, RCC1, NDUFA2, RBM8A, RNF141, PSMB6, RPL26, ARMC1, MIF, NDUFB10, IPO8, HTATSF1, FANCM, RABGGTB, RNF138, ST13, PRIM1, AMD1, MAD2L1, GPX1, PSMC6, LRR1, GHITM, TFAM, TRMT1, FUNDC1, HSPA5, SLC7A6, HSPE1, MCM2, NME2, PDCD5, TBP, POLD2, CETN2, HIBCH, BTBD1, NDUFS4, RPL31, DDX47, ERCC6L, RPL15, PDK3, TFB2M, SNRPA1, AARSD1, ORC2, TOMM70, POGLUT2, SORD, IFNAR2, DDX18, PSMA5, MYC, COQ5, SKP2, DNAJC19, POLR1A, GFRA1, MOSPD2, SAR1B, UBE2V2, VPS35, DAP3, FASTKD4, ATP5F1B, SLF1, MELK, CDC6, ADI1, PRDX1, RPP14, DHDDS, ORC1, EXOSC9, MRPL1, LANCL2, GZMA, RPS5, ST7, MTRR, EZH2, MIX23, NT5DC2, DRG1, GOT1, PARP2, RNPS1, CHEK1, RAD50, MPHOSPH9, PSMD1, RPL4, YBX3, BEX3, WDR5, UQCRC2, IL7R, UFD1, NUP85, NUCKS1, MORF4L2, HMGB3, MRPL9, ACADL, NUDT5, NUTF2, PDSS1, SLC39A8, RPS20, CPSF3, AATF, GUSB, EHD4, PRMT7, TPP2, YWHAQ, CHCHD3, RPIA, SPAG7, GTPBP4, B4GALT1, NMD3, RPL5, PGRMC1, RPS6KA3, PDCL3, DPH6, GPHN, KLHL27, RPL37, BRCA2, PHF5A, RAD51AP1, TFPI, HERC4, SSR2, GSTP1, RPL36AL, MRPL19, EIF4A2, PIGA, RBM7, C1QBP, MTX1, PEX3, TMEM165, PCCA, RPL41, PDIA6, HMMR, LIG3, RPL22L1, CDC25A, GINS4, STARD7, PSMC5, COMMD6, RPS6, AFG3L2, ARF4, PSMD14, CFDP1, HAT1, ANAPC5, CUL2, ABCB7, NUDC, CPT1A, ALDH18A1, TMED2, CKAP2, SLC25A4, OCIAD1, CTSC, MRPS21, GNL3, GTF2B, UTP20, DEPDC1, MRPL2, MRPL45, TXN, IDH3G, RAP1A, TIMELESS, PTP4A1, POLR2D, TPX2, SLC35A3, PSMC2, BZW2, ALAD, DDX10, SSBP1, ZCCHC8, ATG3, CNIH1, POLR2L, MTREX, CDC5L, RACK1, ACBD6, SLC38A1, CDCA5, COX17, SNRPD3, RBM17, TTC1, EXOSC8, CLCN5, MRPL41, NUDT9, NUP54, ADSL, NUP153, POLA2, RFC4, EIF2S2, TPRKB, NPM1, MTX2, STAG2, POLA1, SRSF7, SKP1, DHFR, PDIA3, KRR1, KLHDC2, RPLP1, IFRD2, RPL35A, SNRPD1, ATP5MC1, DDX52, NOLC1, DPH5, NSUN2, SMYD2, POLR3E, CCNF, RPS26, CNBP, NDUFV2, SRSF2, UBE2L3, CCT3, SAMM50, FKBP5, PSMB1, TFRC, PYCR3, GDI2, DNAJB6, MRPS22, STRAP, CRNKL1, NUP160, RPP30, CASD1, HSP90AB1, POMT2, JAGN1, RRS1, BLM, ANKRD49, MRPL3, ERO1A, FKBP3, MTDH, OXCT1, LSS, SASS6, WASHC3, PAK1IP1, SPAG5, LAS1L, LSM5, KCTD5, AHSA1, IDH3A, FUNDC2, PPP6C, TCEAL9, CASP7, EFTUD2, TMEM33, MRPL50, ACTR6, RUVBL1, CHEK2, PAICS, METTL5, DDX39A, LSM7, MAOA, RAB27A, VARS1, CCNC, POLR2G, EEF1D, COPS5, CDC20, TPR, CDCA7L, HSPA4, GSR, COX6A1, CDC25C, THOC7, SUMO2, NIP7, NEK2, SMC6, PUS7, ALG3, RPS11, TRPM7, MBNL3, ROCK2, EXO1, SAP30, RANBP1, SRP68, SCAF11, ZW10, U2AF1, TMEM14C, TOPBP1, B3GALNT2, MRPL13, SNX6, RPL23A, DEK, MRPS14, IL17RB, IMPA2, MRPS18A, PALS1, EXOSC1, XPO1, ELP1, THUMPD1, OTUD4, TOP2A, RPL21, CENPF, SLC11A2, PRMT1, COX7C, MRPL23, PRMT3, CDK6, RPL37A, HK2, FANCA, PPM1G, PLP2, MBOAT1, CDK2AP1, FMR1, THOC3, PSMA1, GRN, STOML2, SLC16A1, PSMA7, ASS1, KIF2C, EIF2AK2, MTCH2, TK1, NDUFB8, ZWILCH, RRM1, RPL30, ZCCHC17, PRPF3, SMC2, ASNSD1, SET, PSMD5, FABP5, ST6GALNAC4, RAD23B, MTO1, NUP133, INTS7, LTA4H, NOC3L, UFC1, ATR, SEPHS2, EBNA1BP2, REXO2, TEX10, GNL2, SMC3, CDKN2C, UQCRFS1, SNX5, RPS18, ETFB, BRCC3, MATR3, SMARCB1, NUCLEOLIN, SMARCAD1, RAN, IFT74, PFDN2, HSP90AA1, CLNS1A, PTBP2, VDAC3, APEX1, GRWD1, CDC7, PRKCI, KRTCAP2, FEM1B, CYCS, SLC39A6, PHB1, DOHH, MRPL24, DDX51, GGA2, MRPS17, RPL39, TIMM17A, PTPN2, MRPL15, RPL10A, ALS2, NEDD8, CDK2, EMC6, CCT5, PLK1, NDUFS1, COX4I1, WDR36, OPA1, STARD4, JOSD1, EEF1B2, SDAD1, RPGR, OAT, TXNDC9, SPCS3, ALDOA, POLR2H, MAPRE1, STT3B, MSMO1, RAD54L, WEE1, CETN3, SHMT1, MRPS15, EIF4A1, BABAM2, SLC35B1, FASN, ACAT2, CENPC, PSMD2, PBK, MRPS25, RPL10, OAZ1, CHCHD1, MTFR1, NFS1, DENR, HADHB, EIF5B, IMPA1, ASH2L, RARS1, USP1, HUWE1, SLC22A3, UCHL3, KIF20A, RFC2, TMED5, SKIC8, NDUFV1, NME1, FAF1, ARL1, LRRC59, NOL11, IPO7, CLASP2, PSMA3, PLAC8, RCC2, BCLAF1, USP9X, AAAS, MARCKSL1, CDC42, LAP3, HSP90B1, RTP4, PCGF6, WARS1, BAG2, COX7A2, NUP155, CASP3, MMACHC, NFYB, POLD3, SRM, MYBL2, GYPC, TSPAN6, NSFL1C, PRPF19, SERF2, EIF5A, SF3A3, NIFK, USP5, COQ7, STX17, DUT, NELFE, SRSF3, LRRC40, EEF1G, PSMB2, DCUN1D5, UCHL5, PLRG1, ETF1, NDUFB5, ZIK1, LRPPRC, NSF, PNPT1, SMS, NCAPH, PEX7, BAZ1B, UBE3A, NMI, NDUFB6, PAFAH1B2, ELP3, PSMA6, ALG9, ADPGK, SLC25A5, RPS9, TUBG1, NDUFB11, ADSS2, RSL1D1, TRAP1, CNIH4, QTRT2, RPA2, HMGCR, BST2, NUSAP1, CPSF2, HARS1, SUCLG2, PIGQ, MTCP1, ATP5MK, SLC71A1, TNPO3, RPS24, ASRGL1, EXOC6, TACC3, ANAPC13, RBMX2, MRPL46, HDGF, TRIP13, MRPS18C, BCS1L, TERF1, IDI1, NUDCD2, DHX36, ATP5MC3, PRPF31, UMPS, ANP32E, DARS1, KRAS, NOC4L, ATP5F1E, RPL8, KIF11, FANCL, NF2, LACTB2, RPS21, GSTO1, MCM10, DNMT1, UPF2, PTMA, QSER1, TIPIN, ASF1B, TUBB4B, LMAN1, AS3MT, TARDBP, SNRPD2, RPN2, SINHCAF, GNG5, ZWINT, TPT1, SDHA, SPDL1, RPL13A, MPP7, UQCRH, YBX1, ALG5, MDH1, HSPD1, NABP2, MYBBP1A, ATP5MF, CCT2, HSD17B12, PPRC1, HACD3, DLD, COXFA4, SLC43A3, MCM4, ZCCHC10, CACYBP, PSMB8, ADK, CAD, TAGLN2, RPS8, KPNB1, PTRH2, TIPRL, TXNL1, FEN1, ESD, RPL13, SPRYD4, POP4, CENPE, ORC3, DRAP1, CAB39L, TAF9, ELOVL6, RRN3, ATP1B3, ABCF2, PPA1, PARP1, TMTC4, UTP11, MRPL17, PRDX3, SCPEP1, MRPS33, SUMO3, NUP88, SQLE, SCARB1, PRDX6, FTSJ3, SMARCC1, POLR2B, COPS3, OXA1L, TCERG1, FAIM, RPL17, ZNRD2, ASF1A, TSN, DDX19A, NUP43, RECQL, EEF1A1, SHCBP1, CCNE2, VDAC1, MRPS18B, PLA2G4A, NDUFAB1, MRPS28, RIPK3, PSAT1, TCEA1, BOP1, ANP32B, PIGF, RPS27L, SERBP1, DBR1, MRPL18, XPOT, PSMD6, DNAJC9, BTBD10, RPL11, PSME3, GNPNAT1, MARCKS, GSPT1, INTS4, E2F1, MAT2A, COX6B1, PARK7, TSLIG1, FDFT1, UQCRB, DCPS, RIOK2, SLC30A6, CKAP5, HACD2, MECR, TFB1M, VTI1B, DPAGT1, ETFA, RPN1, PMF1, SRSF9, GMNN, TUBGCP5, MRE11, TBCA, PLEKHA1, TOP1, NUDT21, ATP5PD, TCF19, RCL1, YME1L1, RPL7, PSMB7, TBL3, NUP107, TRIM32, NUP93, WDR55, XPO7, BET1, UBE2J2, ATAD3A, CASP8AP2, PTGES3, AZIN1, B2M, POLR2J, RNPEP, NSDHL, NDUFA1, NRP1, SNU13, HADH, CRIP1, TRIM37, CKS1B, MCTS1, SLBP, IARS1, RANBP2, SDHD, RPL14, SF3B3, ANLN, GTF2E2, CDC16, EXOSC7, RPS25, RANGAP1, RPS19, PRPSAP2, NUDT1, IMP3, TMEM109, NUDT19, RAB11A, HINT1, CCT8, SFMBT1, MTHFD2, THAP12, IMMT, MYO5A, PCNA, MPHOSPH10, DNAJC10, C1D, TNFRSF8, KIF2A, EIF2B1, ORC6, RPS15A, PHIP, GFM1, CDK8, TBC1D19, ELOC, CHAF1B, RBBP8, RPS15, LSM3, THYN1, CCT4, CHORDC1, CCNA2, PUS1, SLC31A1, CEBPZ, TGDS, AURKA, PIGX, RPS2, BCAT1, FUCA2, PHTF2, SAP18, THOC1, RPL23, CCNB2, MRPL32, RPS14, MTAP, NIT2, PRC1, HMGCS1, DNAJA2, PSMD13, COX5A, KIF18A, RAD51, MRPL48, MIA2, AHCY, IMPDH2, PRPF38A, ME2, NOL7, BLMH, GART, PRPS1, MIB1, GLO1, CPAP, EIF2S1, BZW1, PDIA4, PRPF40A, EIF1B, CUL4B, RFWD3, NT5C3A, PSMD10, BCAS2, COPS4, CSDE1, SHMT2, GLRX2, MGAT2, NDUFA9, ADH5, PPIA, SUZ12, DLAT, TKT, IFIT2, CSE1L, DTNBP1, POLD1, MTHFD1, BLVRA, NUP35, ELOVL5, CREG1, HSPA14, TRNT1, EXOSC2, SEC61A2, DBI, MTG1, AMPD2, RAB18, ZMPSTE24, ITM2A, FOXK2, WDR75, RIOX2, SOD2, CEP55, TSPAN31, SUMO1, PRDX2, GTF2H2, EBP, NFATC2IP, NSMAF, RRAS2, POLDIP2, AK2, ECHDC1, TIAL1, PPP1R7, RPL7L1, PWP1, TCP1, DDX21, DDX24, RBM14, RPS23, TARS1, BCCIP, DNAJC11, SNX30, PSMB10, DECR1, RPA3, LGALS1, SPART, LARS1, HCCS, NARS1, STIP1, YEATS4, FUS, ACTL6A, VRK2, CHCHD4, PSME2, UHRF1, NR3C1, PHB2, PARL, GTF2F1, WDR43, MSH2, MLH1, FIGNL1, SLC25A3, STT3A, RPA1, WDHD1, RPL12, NVL, DBF4, TTK, RSRC1, MTF2, SFXN1, ECT2, ATP11C, HEATR1, NDUFB4, ILF2, POLE2, NAP1L1, PA2G4, HIGD1A, PLK4, PSMD7, DTL, LIAS, USP10, LPGAT1, ALDH2, SUPT16H, METAP1, PSMC1, PEBP1, THUMPD3, SUCLA2, ATP5IF1, CKS2, NASP, CENPH, BRCA1, CCT7, LDLR, PABPC1, TPI1, PES1, ATM, TXNDC12, GTF2H3, LTV1, SNRPB2, PHOSPHO2, DYNLL2, ATP6V1C1, PFKL, BCAP29, RNF7, CUL1, PARN, WDR74, HELLS, RPS3, FADS2, ZMAT2, XRN2, COX6C, XRCC5, E2F8, DDX27, GRSF1, IFI30, RBBP7, SLC12A2, MRPL11, TOMM20, SPATS2, LRRC42, SUV39H1, VRK1, TMEM147, RIDA, SRPK1, PRKDC, INCENP, SUCLG1, TOMM7, ATP5PB, EEF1E1, LGALS3BP, DHX9, USP16, COPS2, EEF2K, FKBP4, CCNB1, SLC30A5, PDRG1, CDT1, PSMD12, SRSF1, NUFIP1, XPO4, USP14, OTUD6B, RRM2, CBX5, CCND2, IGBP1, PSMB3, SEH1L, WDR82, DYNLT3, MBD4, MCM3, NDUFC1, PRMT5, HDAC2, SCFD1, EME1, IPO4, PSMA4, RPL22, RFC1, CCDC43, OSGEP, MAGOH, UTP6, TUBGCP2, PITRM1, MCM6, ATP13A3, KPNA3, RNF130, RPL6, LIG1, ASPM, PGRMC2, SLMAP, DDX1, IDE, USP39, SDHB, RNMT, TAF15, TRIM13, RPL35, SYNCRIP, RSU1, TMEM50B, TXNL4A, CTPS1, GPR65, NUP37, BCAP31, RPSA, CENPK, LY6S, MCM5, NANP, RTTN, KIF23, PPAT, PELP1, WDR77, CNOT9, PABPN1, SEC23B, CLPP

Column: DataSheet_1.xls-Fig_1G-Beta-selection_UP
Caption: Advanced qPCR mix (Wisent). Primer sequences used for specific mRNA amplification are listed in **Supplemental Table S1**  Click here for additional data file
Genes (463): GZMA, MNS1, CKS1B, CHN2, LY9, IFI30, NUF2, ANLN, FANCD2, MIA2, LCP1, PRR5L, ABI2, H1-1, POLE2, KIF22, FAS, BARD1, RAPH1, KNL1, TTF2, BRCA1, TUBG1, NT5DC2, FGF13, DUSP10, PSMD14, EGR1, MRPL18, KIF14, RAD54L, RAD51C, GOT1, CENPK, SLBP, RAD51B, NCAPH, DSCC1, SLC37A3, CCNB1, ST6GAL1, DUT, TK1, CHCHD3, DTL, GSN, ARID5B, EXO1, TRIM59, LIG1, TDRKH, ITM2A, FANCA, MYBL1, LYAR, CENPM, KIF18A, MYO1E, CDCA8, ATAD5, SH2D1A, SYT13, S1PR1, MASTL, KPNA3, ZCWPW1, ARHGAP11A, RAD54B, TNK2, HMGB2, LMO4, NT5C, CENPP, CDCA3, TRIB1, UBE2C, SKA1, SAMHD1, NEIL3, PRC1, EVL, IKZF3, EME1, PCNA, SCYL3, TRIB2, RORC, FMNL3, PHLDA1, PASK, ECT2, NAB2, ESCO2, POLA1, HMGB3, PIK3CB, RPP30, HASPIN, CIT, GPSM2, NEK2, CDC25B, IL21R, ATP2B1, BTLA, GINS1, PSMC6, PVR, UBASH3B, RUMY1, PSMD1, ADD3, DHRS11, HAUS6, TTK, CHEK1, ITIH5, GLCCI1, ANXA5, DNA2, POLE, RASGRP1, MEF2A, H2BC14, DEPDC1B, TNFRSF9, MYO19, NFKBIA, HAT1, TMPO, AURKA, DDX39A, TMSB10, TYMS, TCF19, CDK1, CCNE1, CD5, ATAD2, POLD3, IKZF2, POLQ, CCNF, E2F2, NASP, GPD2, TUBB2A, HSPD1, LIN54, ERCC6L, RACGAP1, KIF23, TRA, CCNB2, H4C16, HSP90AA1, KIF4A, CYTIP, LYSMD2, BIRC5, PLCL2, MTHFD1L, DBF4, NUDCD2, H4C2, ESPL1, CKAP5, SMARCA5, CNR2, RPL14, CCDC34, PRIM1, BMAL1, CKAP2L, H4C4, NUP93, NDC80, CD81, ODC1, AP1S2, FCRL1, AGTPBP1, RFC4, H2AZ1, DONSON, SLC15A1, CDC20, ZWILCH, H1-5, RAD51AP1, CD226, MTFR2, PLK3, CCNA2, CLSPN, PLK4, NUP133, PFKP, PSAT1, ITGB8, CTPS1, USP33, NR4A2, KIF5B, ERI1, ZBTB16, KIF11, CD8B, COLQ, SMC5, RRM2, CDC6, SMC2, CHTF18, CYCS, MTBP, XPO1, WDR76, SHCBP1, CHML, RTKN2, GINS3, KLHDC2, H2AC15, KIF20A, CENPF, QTMAN, H3C7, TES, TIPIN, LSM3, FOXM1, STK17B, IGFBP4, GEN1, RBBP8, ARHGAP20, ETV5, RB1, GTF2A2, CAP2, MCM5, ID3, SLA, ARHGAP19, DEPDC1, CAMK4, CDKN2C, KNTC1, KIF2C, ZFP36, TROAP, DLGAP5, CENPN, AURKB, TAGAP, TSPAN32, H2BC3, CDC7, TPX2, PIDD1, PRDX4, MCTP1, CEP152, DUSP6, TACC3, PDCD1, CD6, MAGOH, MTX2, ATP10A, ANKRD44, IZUMO1R, BUB1B, KLF10, BLM, ICOS, SPC24, CLTB, ITGB2, TRIP13, HEATR5B, SMC6, SLAMF1, CD8A, SPAG5, CD200R1, E2F1, DIS3, SEPTIN11, H2BC9, ACSL3, SUPT16H, RAP1A, CENPI, IL2RB, TNFSF8, DEK, UBLCP1, LMNB1, BRIP1, STIL, KRAS, LRRC42, ALMS1, POLG, RAB19, PGP, TPM4, SGO1, MCM3, LRR1, RAPGEF6, STK39, TXK, FANCM, CARD11, SAXO6, POC1A, EGR2, SMCHD1, CHAF1A, ORC1, FBXO5, EIF2S2, INCENP, CDC45, SMC3, MELK, CYP20A1, ARSI, FBXO48, IL4R, CD2, CCNE2, ENDOD1, NDC1, NDRG2, NRGN, RAN, CALM1, BUB1, CD4, ORC6, CDR2, IL10RB, RFWD3, ARHGEF3, MAPK11, FANCI, DAP3, CDC25C, HELLS, RPS25, DGKD, E2F8, H4C8, JUP, KIF20B, NCAPG, PCYT1A, MCM10, EPHX1, MKI67, NETO2, CCR8, UCHL3, NUSAP1, OIP5, DNAJB4, CENPH, KPNA2, STMN1, NR4A3, XDH, MCM4, EIF4A3, NT5E, CD52, ADAMTS6, TMEM65, NCAPG2, HMGN5, ENO3, WDHD1, TUBB2B, BCL6, IL6ST, NFATC3, FAM124B, RFC3, CD40LG, USP1, ME2, HMMR, FMR1, PLK1, ZAP70, H2AC4, CD69, FIGNL1, RFC1, LSM5, RAD51, BCAT1, PBK, ASF1B, NSL1, MTHFD2, CDCA5, HSPH1, H4C14, MAD2L1, RRM1, PHF19, GIMAP4, DSN1, UCHL5, OXCT1, PLA2G4C, CD28, CCR4, PRR11, P2RX7, FANCB, CD7, TIGIT, SGO2, DHFR, AKAP12, NR4A1, GIMAP6, SPC25, CAB39L, CDT1, YAF2, ARL6IP6, CDC14A, RGS10, NFKBID, NCAPD2, CEP55, GRAMD1B, H4C3, H3C8, SNX25, PPA1, CENPE, ARAP2, CENPA, RASA2, MYBL2, GTSE1, RPA1, SKP2, KIF15, CENPL, SEPTIN7, ECM1, FLNA, H4C6, ASPM, KIF18B
